Paper: PMC8187363
Gene lists read by software from the paper's tables and supplementary files (Rummagene). Names were converted to human gene symbols, whatever the organism studied; row order is not kept.

Column: 42003_2021_Article_2149.nxml--Accessory_protein
Caption: There is a number of approaches to target specific functions of accessory proteins (Table **1**)  Accessory proteins as attractive therapeutic targetsCNK1GRB2IQGAP1KSRSHP2
Genes (5): CNKSR1, GRB2, IQGAP1, KSR1, PTPN11
